Paper: PMC8525017
Source: Rummagene, which extracts columns of genes from supplementary tables. Genes are given as human symbols even where the study used another organism, and not in the table's order.

Column: 12935_2021_2247_MOESM5_ESM.xlsx-Sheet1-Genes
Caption: Then, we showed all the genes which were positively correlated with RP11-63A11.1 (Additional file **5**)  Additional file 5: Table S3. The genes which are positively correlated with RP11-63A11.1
Genes (44): BCL2L10, CACNA2D2, CER1, CFAP95, CLCNKA, CLCNKB, CLDN14, COL4A3, COL9A2, DEUP1, DNASE1L3, EDDM3A, ESRP1, FAM167A, FOLR3, FREM1, FRY, GAL3ST3, GGT6, INPP5J, INSYN1, ITPKB, KCNJ3, LRRC2, MAL, MAPK4, MFSD6L, MT1E, MTURN, MYH8, NKAPL, NPAP1, NR3C2, PACRG, PPP1R36, PTGFR, RASSF10, RCAN1, SHISA3, TACSTD2, TMEM213, TMEM61, TRIM50, TRPV6
